Paper: PMC5096714
Source: Rummagene, which extracts columns of genes from supplementary tables. Genes are given as human symbols even where the study used another organism, and not in the table's order.

Column: pone.0165973.s004.xlsx-emPAI_and_Fold-Regulation-Unnamed_7
Caption: 496 proteins are shared, 239 are A549-specific and 293 are SW900-specific (Fig 1 and **S1 Table**)  A549 and SW900 proteins obtained by MALDI-TOF/TOF.(XLSX)  Click here for additional data file
Genes (490): ACAA1, ACADVL, ACAT1, ACLY, ACO2, ACTB, ACTN4, AGPS, AHNAK, AHSG, AK2, AK3, ALB, ALDH3A2, ALDOA, ALYREF, ANP32A, ANXA1, ANXA11, ANXA2, ANXA4, ANXA5, ANXA6, ANXA7, AQR, ARF1, ARHGDIA, ARPC4, ASPH, ATL3, ATP1A1, ATP2A2, ATP5F1A, ATP5F1B, ATP5IF1, ATP5MF, ATP5MG, ATP5MK, ATP5PB, BASP1, BCAP31, CALM1, CALR, CALU, CANX, CAPNS1, CARMIL2, CAVIN1, CCT2, CCT4, CCT5, CCT7, CCT8, CDC42, CFL1, CHCHD2, CHCHD3, CKAP4, CLPTM1, CLTC, CNPY2, COA3, CORO1C, COX4I1, COX5A, COX5B, COX6B1, COX6C, CPNE1, CS, CSNK2B, CTSB, CTSD, CYB5A, CYC1, CYCS, DAD1, DAZAP1, DDX17, DDX39A, DDX5, DHX15, DHX9, DIABLO, DLD, DLST, DNAJA1, DNAJC21, DPM3, DYNC1H1, DYNC2I1, ECH1, ECHS1, EDF1, EEF1A1, EEF1D, EEF1G, EEF2, EIF3A, EIF4A1, EIF4A3, EIF4B, EIF4H, EIF5A, ELAPOR1, ELAVL1, EMD, ENO1, EPHX1, ERGIC1, ERH, ERP29, ESYT1, ETFA, ETFB, EZR, FARSA, FASN, FKBP1A, FKBP4, FLNA, FLNB, FUBP1, FUS, G3BP1, G3BP2, G6PD, GALNT2, GANAB, GAPDH, GGH, GLS, GNG12, GOT2, GPD2, GPI, GSTO1, GSTP1, H2AC8, H2BC5, H3-4, H4C1, HADHA, HADHB, HBA2, HDLBP, HIBCH, HINT1, HMGA1, HMGB1, HNRNPA0, HNRNPA1, HNRNPA2B1, HNRNPA3, HNRNPAB, HNRNPC, HNRNPD, HNRNPF, HNRNPH1, HNRNPH3, HNRNPK, HNRNPL, HNRNPM, HNRNPR, HNRNPU, HNRNPUL1, HNRNPUL2, HRNR, HSD17B10, HSP90AA1, HSP90AB1, HSP90B1, HSPA1B, HSPA1L, HSPA4, HSPA5, HSPA6, HSPA8, HSPA9, HSPB1, HSPD1, HSPE1, HSPH1, HTATSF1, HYOU1, IARS2, ILF2, ILF3, IMMT, IQGAP1, ITGA3, ITGB1, KGD4, KHDRBS1, KHSRP, KPNA2, KPNB1, KRT1, KRT10, KRT18, KRT2, KRT7, KRT8, LAMTOR3, LDHA, LDHB, LGALS1, LGALS3, LMNA, LPCAT1, LRPPRC, LRRC59, LTF, MAPRE1, MAT2A, MATR3, MCM7, MDH1, MDH2, MGST1, MIF, MLEC, MOGS, MRPL12, MRPL17, MRPL23, MRPL40, MRPL58, MRPS26, MRPS7, MRPS9, MSN, MTHFD1, MYH9, MYL12A, MYL6, MYOF, NAP1L1, NDUFA6, NDUFAF2, NDUFB4, NDUFB8, NDUFC2, NDUFS3, NDUFS5, NDUFV1, NEDD8, NME1, NME2, NONO, NOP56, NPM1, NUCB1, NUCLEOLIN, NUDT21, NUMA1, OAT, OCIAD1, OGDH, P4HB, PABPC1, PCNA, PCNP, PDCD5, PDCD6, PDIA3, PDIA4, PDIA6, PFDN2, PFN1, PGAM1, PGD, PGK1, PGRMC1, PGRMC2, PHB1, PHB2, PKM, PLEC, PLOD3, PON2, PPIA, PPIB, PPIF, PPP2CA, PRDX1, PRDX3, PRDX4, PRDX6, PRKCSH, PRKDC, PRPF8, PRPH, PRSS2, PSMA1, PSMA5, PSMA6, PSMB1, PSMB2, PSMC1, PSMC2, PSMC4, PSME2, PSME3, PTBP1, PTGES3, PTMA, PTMS, PYGB, RAB10, RAB11A, RAB15, RAB1B, RAB5C, RAB7A, RAC1, RACK1, RAP1A, RARS1, RBM25, RBM3, RBM4, RBMX, RCN1, RPL10A, RPL12, RPL13, RPL18, RPL23A, RPL26, RPL27, RPL28, RPL31, RPL35, RPL38, RPL4, RPL5, RPL6, RPL7, RPL7A, RPLP1, RPLP2, RPN1, RPN2, RPS10, RPS11, RPS13, RPS14, RPS15, RPS16, RPS17, RPS18, RPS19, RPS20, RPS21, RPS23, RPS25, RPS27, RPS27A, RPS28, RPS29, RPS3, RPS3A, RPS4X, RPS5, RPS6, RPS7, RPS8, RPS9, RPSA, RRBP1, RSL1D1, RTN4, RUVBL1, S100A10, S100A11, S100A6, SCAMP3, SCO1, SCP2, SDHA, SDHB, SEC23A, SERBP1, SERPINH1, SET, SF3A1, SF3A3, SF3B1, SF3B2, SF3B3, SFPQ, SFXN1, SHMT2, SLC1A5, SLC25A3, SLC25A5, SLC2A1, SLC3A2, SLIRP, SMARCD1, SND1, SNRNP200, SNRNP70, SNRPA1, SNRPD2, SNRPD3, SNRPE, SPR, SPTAN1, SPTBN1, SRP14, SRP68, SRP9, SRSF1, SRSF10, SRSF2, SRSF3, SRSF6, SRSF7, SRSF9, SSB, SSBP1, SSR4, STIP1, STMN1, STOML2, STXBP2, SUMO1, SUMO2, SYNCRIP, TAGLN2, TARDBP, TBCA, TCP1, TFRC, THRAP3, TIMM50, TIMM9, TKT, TLN1, TMCO1, TMED9, TMEM109, TMPO, TMSB10, TMX1, TOMM22, TOMM40, TOMM6, TOMM70, TPI1, TPM3, TPM4, TPP1, TPR, TPT1, TRA2B, TRAP1, TRIM28, TUBA1B, TUBA4A, TUBB, TUBB3, TUBB4B, TUFM, TXNDC17, TXNDC5, U2AF2, UBA1, UBE2N, UGDH, UQCRB, UQCRC1, UQCRC2, UQCRQ, VAPA, VAPB, VCP, VDAC1, VDAC2, VIM, XRCC6, XRN2, YBX1, YWHAB, YWHAE, YWHAG, YWHAH, YWHAZ

Column: pone.0165973.s004.xlsx-emPAI_and_Fold-Regulation-Unnamed_11
Caption: 496 proteins are shared, 239 are A549-specific and 293 are SW900-specific (Fig 1 and **S1 Table**)  A549 and SW900 proteins obtained by MALDI-TOF/TOF.(XLSX)  Click here for additional data file
Genes (239): AARS1, ABCC1, ACOT1, ACSBG1, ACSL3, ACTR3B, ADAR, AFG3L2, AGR2, AKR1B10, AKR1C1, AKR1C2, ALCAM, ALDH18A1, ALDH1A1, ALDH1B1, ALDH3A1, ANXA3, APMAP, ARHGAP1, ARL8B, ART4, ASAH1, ASMTL, ASNS, ATP5F1C, ATP5PD, ATP5PO, BAG2, BAX, BMS1, BTF3, C1QBP, CA12, CACYBP, CAT, CAV1, CAV2, CBR1, CCDC12, CCDC159, CCDC47, CCDC91, CCNK, CCT3, CCT6A, CD44, CD99, CELF1, CFAP251, CHTOP, CLTA, CMC2, CNTN1, COA6, COX6A1, CPLX2, CPS1, CRIP1, CSRP1, CTNNA1, CYB5B, CYP26A1, CYP4F2, DAP3, DDX21, DDX3X, DEK, DNAJB1, EEF1E1, EIF1AX, EIF3K, EIF3L, EPPK1, ERP44, FAHD1, FAM171A2, FASTKD4, FAU, FDXR, FGD3, FKBP9, FN1, FREM2, FTL, GADD45GIP1, GLRX5, GLUD1, GNAS, GRIN2D, GSTK1, H1-6, HACD3, HDAC1, HEXIM1, HMOX1, HSD17B12, IDH3A, IGF2BP1, IMPDH2, JAGN1, JMJD6, KRT3, LEMD2, LMNB1, LONP1, LRRC37B, MANF, MAP7, MCCC2, MCM3, MCM4, MCM6, MFF, MPST, MRPL19, MRPL9, MRPS23, MRPS35, MT-CO2, MTCH2, MTREX, MTX2, MVP, MYBBP1A, MYO1H, NDUFA10, NDUFB10, NDUFB6, NDUFB9, NDUFS1, NDUFS6, NDUFS8, NHERF1, NIBAN2, NPEPPS, NPTN, NQO1, NSUN2, NUP205, OTOA, P3H3, P4HA2, PDXP, PFKP, PGAM5, PIGR, PIN4, PLOD2, POR, PREX1, PRR5, PRSS1, PSMA3, PSMC6, PSMD12, PSMD4, PSMD7, PSMD9, PTRH2, PYCR1, RAB14, RAB1A, RAB2A, RAB8A, RAD23B, RAN, RBM14, RBM28, RBM47, RBM7, RBM8A, RDX, RECQL, REEP5, RIDA, RPL10, RPL13A, RPL14, RPL17, RPL18A, RPL19, RPL21, RPL8, RPS2, RPS24, RRAS, RYR2, S100A4, SAFB, SARS2, SCO2, SEC23B, SEC61B, SFN, SGIP1, SKP1, SLC25A10, SLC25A12, SLC2A12, SLC7A5, SMARCC2, SNRPF, SNW1, SOD2, SPCS3, SRPRB, SRXN1, TAF15, TBCB, TGM2, TIMM23, TMED10, TMED2, TMEM205, TMEM41B, TMEM97, TMX2, TNPO1, TOP2A, TPM1, TPM2, TST, TXN, TXNDC11, TXNDC12, TXNRD1, UNC45A, UNC79, USP17L1, USP35, USP39, UTS2, VAMP7, VDAC3, WBP11, YBX3, ZNF462, ZNF846

Column: pone.0165973.s004.xlsx-emPAI_and_Fold-Regulation-Unnamed_15
Caption: 496 proteins are shared, 239 are A549-specific and 293 are SW900-specific (Fig 1 and **S1 Table**)  A549 and SW900 proteins obtained by MALDI-TOF/TOF.(XLSX)  Click here for additional data file
Genes (290): ABHD12, ACADM, ACBD3, ACIN1, ACTC1, ACTN1, ACTR2, ACTR3, AHNAK2, AHSA1, ALDH2, APOC3, APRT, ARPC3, ATAD3B, ATP1B1, ATP5F1D, ATP5ME, AVL9, B2M, BAG3, BAZ2B, BCS1L, BLVRA, BRINP1, BSG, CAPZB, CAVIN3, CD109, CD63, CDC37, CFTR, CHD4, CHMP6, CIRBP, CISD1, CLIC1, CLPTM1L, COTL1, COXFA4, CPNE7, CPSF1, CSE1L, CSNK2A1, CTNNB1, CTNND1, CTSA, CTSC, CUTA, CYB5R3, DARS1, DBI, DBN1, DBNL, DCTN2, DDOST, DDRGK1, DDX1, DDX24, DHX8, DNAH12, DNAJA3, DNAJB11, DNAJC19, DNM1L, DSTN, DYNLL1, ECE1, EEF1A2, EEF1B2, EFTUD2, EGFR, EIF3B, EIF3F, EIF4G1, EIF6, ELOB, ELOC, ENO2, EPHA2, EPRS1, FAF2, FAH, FAM3C, FH, FIS1, FKBP2, FKBP3, FKBP8, FLNC, FSCN1, FTCD, GATAD2A, GBE1, GCN1, GDF3, GDI1, GFM1, GLOD4, GNAI2, GNB1, GOT1, GRWD1, GSN, GTF2F1, GTF2I, H2AC6, H2BC3, HBB, HDGF, HDGFL2, HK1, HLA-A, HLA-B, HMGA2, HPCAL1, HSD17B4, IGF2R, IPO9, IRF2BP2, ISG15, ITGA2, JMJD1C, KARS1, KIF5B, KLHL28, KNG1, KRT14, KRT19, KTN1, L2HGDH, LAMP1, LAP3, LASP1, LBR, LMAN2, LNPK, LSM2, MAP1B, MAP6, MARCKS, MARCKSL1, MCAM, MCM2, MED13, MMS22L, MRPL13, MRPL15, MRPL41, MTA2, MTX1, MYBPC3, MYH14, MYO18A, MYO1C, MYO6, NAMPT, NDUFA12, NDUFA2, NDUFA9, NLRC3, NNT, NOTCH4, NSFL1C, NT5DC3, NUCB2, NUDC, OPRPN, OTUB1, OXCT1, P3H1, PAFAH1B2, PAN3, PARP1, PCBP1, PCBP2, PCDHAC1, PDHA1, PDLIM7, PDS5A, PFN2, PIGK, PITRM1, PPA1, PPM1G, PPP1CB, PPP1R12A, PPT1, PRDX2, PRKAR1A, PRPF19, PRPF40A, PRRC2C, PSAP, PSIP1, PSMD11, PSMD2, PSMD6, PSME1, RALY, RANBP1, RBBP7, REPIN1, RFC4, ROCK1, RPL10L, RPL11, RPL22, RPL26L1, RPL27A, RPL3, RPL35A, RPLP0, RPS12, RPS15A, RUVBL2, S100A16, SAE1, SAMM50, SART3, SCFD2, SDHAF2, SEC22B, SEPTIN7, SEPTIN9, SF3B4, SFXN3, SH3BGRL3, SH3GLB1, SLC25A4, SMARCA5, SMARCE1, SMIM20, SNRPB, SNRPD1, SOD1, SPAG16, SPATS2L, SQOR, SQSTM1, SRRM2, SRRT, SRSF4, SUB1, SUCLG2, SUGT1, SUPT5H, SURF4, SYPL1, TCAF1, TCERG1, TECR, TFG, THBS1, TIMM10, TMOD2, TMPRSS13, TOR1AIP1, TRIP6, TRMT112, TSFM, TSN, TSPO, TUBA1A, TUBB2A, TUBB6, U2AF1, UBAP2, UBE2L3, UBE2M, UBE2V2, UQCC2, USP5, UXS1, VAMP1, VAMP8, VARS1, VCL, VMA21, WDR1, WFS1, XRCC5, YARS2, YWHAQ, ZFP91, ZFR, ZNF140, ZNF185, ZNF786, ZYX
